Source: Rummagene, which extracts columns of genes from supplementary tables. Genes are given as human symbols even where the study used another organism, and not in the table's order.

Genes (27): ALPL GPLD1 MTX1 HNF1A TMC4 DHRS9 MUC16 JMJD1C EXOC3L4 B3GNT3 FERRY3 PMFBP1 MSLN GCKR CEACAM5 ST3GAL4 B4GALNT3 ZNF800 SERPINA1 GAL3ST2 ABO PGAP4 TNFRSF11B PCK1 FUT2 TREH FUT6
Column: v1.xml-Table_2-Gene

Genes (20): CEACAM6 SERPINA1 NBPF3 GAL3ST2 ABO THBS3 AHNAK MSLN GPLD1 RAP1GAP LMTK3 ALPL CEACAM5 ST3GAL4 B4GALNT3 D2HGDH SYT11 FUT3 MSTO1 ASGR1
Column: v1.xml-Table_3-Gene

Genes (7): TMC4 NBPF3 B3GNT3 FADS2 MUC1 ABO THBS3
Column: v1.xml-Table_4-Gene

Paper: PMC6954334
